Paper: PMC5537639
Source: Rummagene, which extracts columns of genes from supplementary tables. Genes are given as human symbols even where the study used another organism, and not in the table's order.

Column: tp2017114a.nxml--Gene
Caption: items together, this was 25.3%. The 25 most important individual predictors are listed in **Table 2**  Top 25 most important predictors, based on the increase in prediction error following permutation15.014.643.611.240.35GeneSLC6A3NPSR1ESR1GABRA6PER3DRD4NR3C2OPRK1
Genes (29): GABRA6, COMT, NPSR1, NR3C2, MC2R, CHRNA7, AVPR1B, PER1, SLC6A3, AVPR1A, BDNF, FKBP5, NPY, ACE, OPRM1, ESR1, CRHR1, DRD4, OPRK1, CRHBP, HTR1A, APOE, STMN1, NR3C1, OXTR, PER3, CRHR2, ADRA2B, SLC6A4

Column: tp2017114a.nxml--VIMP
Genes (8): GABRA6, DRD4, NR3C2, PER3, SLC6A3, OPRK1, ESR1, NPSR1

Column: tp2017114x1.docx-0-Gene
Caption: Click here for additional data file
Genes (31): ESR1, APOE, ADRA2B, MAOA, STMN1, FKBP5, CHRNA7, AVPR1B, NPSR1, HTR2C, OXTR, OPRM1, AVPR1A, PER1, SLC6A3, HTR1A, DRD4, ACE, NR3C1, SLC6A4, GABRA6, NR3C2, NPY, COMT, CRHR1, OPRK1, PER3, CRHBP, BDNF, MC2R, CRHR2
